Paper: PMC3483793
Gene lists read by software from the paper's tables and supplementary files (Rummagene). Names were converted to human gene symbols, whatever the organism studied; row order is not kept.

Column: v1.xml-Table_2-Gene
Genes (11): CDKN2A, CXCL12, CXCL14, DAPK1, GATA4, GATA5, MGMT, PCDH20, RASSF2, SULF2, TCF21
